Paper: PMC12611908
Source: Rummagene, which extracts columns of genes from supplementary tables. Genes are given as human symbols even where the study used another organism, and not in the table's order.

Column: fcell-13-1683331.nxml-TABLE_2-Category
Genes (24): AHR, ALDH18A1, ALK, BPTF, CD9, CTCFL, DKK3, E2F5, IGF2BP1, INSM1, IRF2BP2, MAX, MDM2, MTHFD1, PA2G4, PHGDH, PLK1, PTPA, SESN1, SMAD9, SMARCE1, TFAP4, TFPI2, WDR5
